Paper: PMC5216931
Gene lists read by software from the paper's tables and supplementary files (Rummagene). Names were converted to human gene symbols, whatever the organism studied; row order is not kept.

Column: oncotarget-07-47145-s004.xls-Sheet2-Symbol
Caption: where sequence reads were enriched in the genome after mapping (Supplementary Table S2 and **Supplementary Table S3**)
Genes (248): AADACL2, ACE, ADGRF1, ADK, ADPRS, AGFG1, AGTPBP1, AKIRIN1, ALDH2, ANKRA2, ANKRD24, ANKRD49, AP3B1, AP3M1, ARHGAP23, ARV1, ASB1, ATOSB, B3GALT6, BCL2L15, BTBD17, C10orf88, C19orf47, CAPRIN2, CASKIN2, CCDC200, CCDC50, CCDC90B, CCNC, CDCA4, CDK5, CEACAM5, CEP162, CHAC1, CHST15, CHTOP, CIB3, CLASRP, CLPB, CMTM6, COLEC12, COMMD10, COQ10B, COX7A2, CPA4, CSRP1, CYB5R4, DBNL, DDX31, DEFB103B, DIP2B, DKK1, DKK4, DNTT, DYNLT1, EEF1A1, EIF2B2, EIF2B5, EPHB4, ERN2, FADD, FAHD2A, FAIM, FAS, FLOT1, FRAS1, FRG1, FSAF1, GATAD2B, GBF1, GDNF, GHDC, GIN1, GLCE, GNPAT, GOLGA4, GP9, GPHN, GRAMD1B, GRHL3, GTF3C4, H1-7, HACE1, HBA2, HCFC1R1, HEXIM1, HIGD2A, HMGN2, HNRNPH1, HOOK2, HRH1, HSBP1, HYAL4, HYCC1, IFNAR1, IFT74, IGFBP6, IL21R, INO80D, IQCF3, ITGB1, ITPR1, KIF21A, KLK6, KRTAP5-10, LGR5, LIN7C, LMAN1L, LOC101926994, LSM3, LYSET, MC1R, MED19, METAP2, MICAL2, MINK1, MMP7, MOAP1, MPLKIP, MRE11, MUS81, MYBL1, NAA30, NABP1, NEBL, NECAP1, NEK4, NOP16, NT5C2, NUDT17, NXT2, NYAP1, OGG1, P2RY6, PACSIN3, PAG1, PAXBP1, PCBP2, PCYT2, PET100, PFKM, PHF21B, PHLDA2, PIK3R2, PLAA, PLD3, PNLIPRP2, POLG, PPIL1, PPIP5K2, PPP1R16A, PPP2R3C, PPP2R5B, PRORP, PRPF40B, PSAP, PSD3, PSENEN, PSME2, RABEPK, RAI1, RANBP9, RAP2A, RBM39, RBP7, RGS7, RIPK4, RLIG1, RNLS, RPL14, RPL23A, RPS13, SCARB1, SDF4, SELL, SENP1, SERPINA11, SFRP1, SH3BP2, SHF, SIRT6, SLC17A2, SLC25A53, SLC27A3, SLC35E4, SLC4A2, SLC61A1, SLC7A13, SLC9A1, SMARCAD1, SMIM26, SNRPD1, SOD1, SP5, SPCS2, SPTLC1, STAT6, STOX1, STX16, STX3, SUGCT, SYTL1, SYTL3, TARS2, TGFA, THOC6, TIGAR, TMBIM4, TMED3, TMEM150A, TMEM151A, TMEM248, TMOD3, TNFRSF11A, TNPO3, TNRC18, TP63, TRABD2B, TRIB1, TRIM31, TRPV6, TSEN54, TSHZ1, TTC13, TTC32, TYRO3, UBE2B, UCHL3, USP36, USP48, UTS2B, VANGL2, VPS28, VPS37B, VTA1, WDR74, WNT10A, XAB2, XPC, XRRA1, YJU2B, ZBED11, ZBED8, ZBTB34, ZNF414, ZNF697, ZNRF2, ZSCAN20

Column: oncotarget-07-47145-s002.xls-AllGO2Gene-QueryID; oncotarget-07-47145-s002.xls-AllGO2Gene-Symbol; oncotarget-07-47145-s002.xls-AllGene2GO-QueryID; oncotarget-07-47145-s002.xls-AllGene2GO-QuerySymbol
Caption: damage and repair, DNA replication, cell proliferation, and stem cell maintenance (Figure 3C and **Supplementary Table S1**)
Genes (539): ABL2, ADGRG6, AFF4, AGGF1, AGL, AHCTF1, AKAP11, AKAP12, AKAP13, AKAP9, ALMS1, AMZ1, ANAPC1, ANAPC4, ANKRD17, ANO6, AP4E1, AP5M1, AQR, ARFGEF1, ARHGAP12, ARHGAP21, ARHGAP32, ARHGAP42, ARHGAP5, ARRDC3, ASAP2, ASPM, ATAD2, ATG101, ATG2B, ATMIN, ATP13A3, ATP6V1C1, ATR, ATRX, BACH1, BAZ1A, BBX, BCAP29, BCAT1, BCLAF1, BDP1, BIRC3, BIRC6, BLM, BLZF1, BMP8B, BNIP3L, BRCA1, BRCC3, BTAF1, BTBD7, BTRC, C2CD5, CAMSAP2, CAPRIN2, CAPZA1, CASK, CBFA2T2, CCDC14, CCDC88A, CCSER2, CD109, CD2AP, CDC42BPA, CDK19, CDKL5, CEBPZ, CEMIP2, CENPC, CENPE, CENPF, CEP120, CEP192, CEP290, CEP295, CEP55, CEP83, CERS6, CERT1, CHD1, CHD6, CHML, CKAP2, CLGN, CLIP1, CLOCK, CNOT6, COPB1, COX6B2, CPAP, CPEB4, CREBRF, CSE1L, CSTF3, CTNS, CTR9, CWC22, CWF19L2, CYLD, DBP, DCBLD2, DCLRE1A, DDX18, DENND4C, DENND5B, DHX36, DHX57, DICER1, DMTF1, DNAJC10, DNAJC13, DNTTIP2, DOCK11, DOCK4, DOCK7, DOP1A, DPP8, DSEL, DST, DTL, DYNC2H1, DZIP3, ECPAS, ECT2, EDEM3, EEA1, EIF2A, EIF4G3, EIF5B, ELAC1, EMB, EML4, EPHX1, EPRS1, EPS15, ERBIN, ESF1, ETV6, EVI5, FAM111B, FAM13A, FAM184A, FANCI, FANCM, FAT4, FCHO2, FERRY3, FGD6, FIGNL1, FNBP1L, FNDC3A, FNDC3B, FNIP2, FOS, FOSB, FOXP1, FRMD5, FRYL, GALNT7, GAREM1, GCC2, GCFC2, GIT2, GNB4, GNPTAB, GOLGA4, GPCPD1, GPD2, GPX8, GRK3, HAUS6, HCFC2, HECTD1, HELZ, HIVEP1, HIVEP2, HLTF, HSPA6, HYAL4, IBTK, ICE1, IFT38, IFT80, IGF2BP3, IL6ST, INKA1, INO80D, INPP5F, INTS13, INTS6, INTS7, IPO5, IQGAP1, IREB2, ITGA2, ITPR2, JADE1, JAK2, JHY, JMJD1C, JMY, KAT6A, KIAA0586, KIDINS220, KIF14, KIF15, KIF1B, KIF5B, KLF12, KLF3, KLHL9, KMT2A, KMT2C, KMT2E, KPNA5, KRR1, KTN1, LAMA5, LCMT2, LETM1, LIFR, LNPEP, LRBA, LRPPRC, LRRC8B, LTN1, LY6E, LY9, LYST, MACF1, MAFF, MAN2A1, MAP1B, MAP2K4, MAP3K20, MAP4K5, MAP7D3, MAP9, MBNL1, MBNL2, MCM8, MCTP1, MED1, MED13, MED13L, MEF2A, MET, METAP2, MFAP3, MGA, MIER1, MKLN1, MKNK2, MOB1B, MON2, MRTFB, MTBP, MTREX, MYBL1, MYCBP2, MYO9A, MYSM1, N4BP2L2, NAA16, NAIP, NCBP1, NCOA1, NEDD1, NEDD4L, NEK3, NEMF, NF1, NFAT5, NFIA, NIPBL, NKTR, NOC3L, NOL8, NOP58, NPHP3, NR1D1, NR3C1, NRG1, NSRP1, OBI1, OFD1, OGA, OPA1, OTUD4, PAFAH1B1, PAN3, PANK3, PATJ, PAXBP1, PBRM1, PCM1, PDE4B, PER1, PER2, PHC3, PHF3, PHIP, PHLDA1, PIEZO2, PIK3C2A, PIKFYVE, PJA2, PKN2, PLAG1, PLCE1, PLEKHA5, PLEKHH2, POC5, POLA1, POLI, POLK, POLR1F, POLR3G, PPIP5K2, PPP1R10, PPP1R12A, PPP1R3B, PPP4R3B, PPP4R4, PREPL, PRKD3, PRP4K, PRPF39, PRRC2C, PSD3, PSMD10, PSME4, PTAR1, PTBP2, PTBP3, PTER, PTPN4, PUM3, PURB, PYROXD1, RAB3GAP2, RABEP1, RABGAP1L, RABL2B, RAD18, RAD50, RAD54B, RALGAPA1, RALGAPB, RAPGEF2, RAPH1, RASAL2, RB1CC1, RBBP8, RBMS1, RBPJ, RC3H1, RCOR3, REV3L, RFX7, RGPD5, RICTOR, RIF1, RIGI, RIMOC1, RLF, RO60, ROR1, RPA4, RPS6KA3, RPS6KB1, RRM2B, RRN3, RSF1, SACS, SAMD4B, SASH1, SATB2, SBF2, SCAF11, SCEL, SCYL2, SDAD1, SEC63, SEL1L, SELENOI, SENP1, SENP7, SEPTIN11, SERPINA3, SETD2, SGO2, SHOC2, SLC22A24, SLC25A51, SLC26A2, SLC38A1, SLC4A7, SLC5A3, SLC6A6, SLC7A11, SLK, SLMAP, SMAD2, SMARCAD1, SMC3, SMC4, SMC6, SMCHD1, SMG1, SNX13, SOCS4, SOS2, SPDL1, SPIRE1, SRBD1, SREK1, SRP72, SRSF11, SSH2, STAG2, STXBP3, SUCO, SUZ12, SYNE1, SYNE2, SYNJ1, SYNJ2, TAB2, TAB3, TAF2, TAF9B, TAOK1, TARS1, TBC1D23, TBC1D31, TFPI, THOC1, THOC2, TJP1, TMEM106B, TMF1, TMOD2, TOPBP1, TRAF5, TRIM24, TRIM33, TRIM66, TRIP11, TRMT10B, TRMT13, TRMT6, TTC3, TUT4, TXNIP, UBLCP1, UBR1, UFL1, UPF2, USP16, USP24, USP34, USP37, USP45, USP47, USP53, USP6NL, UTRN, VCPIP1, VEGFA, VIRMA, VPS13A, VPS13B, VPS13C, VPS36, VPS54, VRK2, VTI1A, WAC, WAPL, WASHC4, WBP4, WDHD1, WDR33, WSB1, XPO4, XPR1, XRN1, ZBTB21, ZBTB34, ZBTB43, ZC3H11A, ZCCHC8, ZEB1, ZFC3H1, ZFHX2, ZFHX3, ZFP30, ZFP90, ZFR, ZFYVE16, ZKSCAN2, ZMYM2, ZMYM4, ZNF10, ZNF12, ZNF160, ZNF182, ZNF20, ZNF22, ZNF239, ZNF254, ZNF260, ZNF267, ZNF268, ZNF33B, ZNF354A, ZNF429, ZNF438, ZNF461, ZNF462, ZNF518B, ZNF546, ZNF605, ZNF614, ZNF615, ZNF644, ZNF714, ZNF727, ZNF738, ZNF765, ZNF791, ZNF805, ZNF816, ZNF83, ZNF844, ZZZ3

Column: oncotarget-07-47145-s003.xls-Sheet1-Symbol
Caption: sites by identifying regions where sequence reads were enriched in the genome after mapping (**Supplementary Table S2**)
Genes (582): ABCA4, ABCC6, ABHD2, ABLIM1, ABR, ABTB3, ACER3, ACOXL, ACSL5, ADAMTSL2, ADARB1, ADARB2, ADCY5, ADGRA2, ADPRS, AFF3, AFG1L, AGAP1, AGFG1, AHCYL2, AKAP13, AKAP6, AKR1D1, ALK, AMOTL1, AMOTL2, ANAPC7, ANKRD11, ANKRD17, ANKRD30A, ANKRD30BL, ANKRD55, ANO1, ANO10, ANXA10, ANXA2, AP2A2, AP3B1, AP4S1, ARAP2, ARHGAP45, ARHGEF3, ARHGEF4, ARMC3, ARMH1, ARSG, ASAP1, ASAP2, ASB2, ASCC1, ASIC4, ASPH, ASTN2, ATF7IP2, ATOH8, ATOX1, ATP10B, ATP11A, ATP1B1, ATP9A, ATP9B, ATRNL1, ATXN1, ATXN7L1, AXIN1, B4GALT7, BACH2, BANK1, BCAR3, BCAS3, BCL2L1, BCOR, BEAN1, BMAL1, BMERB1, BMP1, BSN, BTBD17, BTBD9, BTRC, BUB1B, C10orf88, C10orf90, C17orf75, C2orf92, C5orf46, C8orf44-SGK3, C9orf153, CACNA1A, CACNG8, CACUL1, CAMK2D, CAMKMT, CAMSAP1, CAMTA1, CAPN2, CAPN8, CAPRIN1, CARMIL1, CBFA2T2, CCDC127, CCDC148, CCDC192, CCDC200, CCDC60, CCNC, CDK6, CELF2, CEMIP, CENPT, CEP112, CFAP221, CFAP97, CHAC1, CHRDL2, CLDN2, CLNK, CLPB, CLSTN2, CMIP, CMTM6, CMTM7, CNR2, CNTN5, CNTNAP2, COLEC12, COPS4, CORO1C, COX10, CPLX2, CPNE5, CRB1, CRISPLD2, CRYL1, CS, CSMD1, CTSB, CUEDC1, CUX1, CUX2, CYB5R4, CYB5R5, CYP24A1, CYP39A1, DAPK2, DCAF4, DDR2, DDX10, DDX31, DEK, DENND2A, DENND2B, DGKB, DHCR24, DHFR, DIP2B, DIP2C, DKK2, DLG2, DLGAP1, DMKN, DNAH14, DNAI4, DNM3, DNMBP, DOCK10, DOCK4, DOCK9, DPY19L1, DPYSL5, DRC10, DROSHA, DSG4, DST, DTD1, DTL, DZIP1, ECE1, ECH1, EDAR, EEPD1, EHBP1, EHMT1, ELF5, ELMO1, EML6, ENAH, ENC1, ENPEP, ENTREP2, EPS8, ERC1, ERGIC1, ERN2, ETV1, EVA1A, EXPH5, FAM13A, FAM171B, FAM180A, FGD6, FGGY, FHAD1, FHIP1A, FKBP5, FLNB, FLOT1, FN1, FNBP1, FOCAD, FOXK1, FRAS1, FRMD4B, FRMD5, FSAF1, FSTL4, FTO, GAB2, GABPB1, GALNT16, GALNT7, GALNTL6, GARNL3, GAS7, GIGYF2, GLDC, GLG1, GLIPR1L2, GLIS3, GMDS, GNAQ, GNG7, GNPAT, GOLGA4, GP9, GRAMD1B, GRB14, GRHL3, GRIA4, GRIK3, GRIN2B, GRM7, GSE1, GSTCD, GTF3C4, GULP1, HABP4, HBA2, HBG2, HCN1, HECA, HFM1, HIVEP3, HK3, HMCN1, HMG20A, HMX1, HOMER1, HOXA10, HOXA3, HPS1, HSDL2, IFNAR1, IGF2BP3, IGF2R, IL36R, IMMP2L, INO80C, INPP4B, IPO8, IRAG1, IREB2, IRS1, ITFG1, ITGB1, ITPR1, ITPR2, JAZF1, JPT1, KALRN, KATNIP, KCNMA1, KDM3A, KIAA0040, KIF21A, KIFC3, KIRREL1, KIRREL3, KLK6, KREMEN1, LAMA2, LDLR, LEMD2, LEMD3, LGR5, LIPH, LONRF2, LPAR3, LRMDA, LRP1B, LYST, MACF1, MAGI1, MAGI3, MALL, MAML2, MAN1A1, MAP2K4, MAP2K5, MAP7, MAPKAP1, MBNL1, MBNL2, MCC, MCCC2, MCL1, MCPH1, MCTP1, MEAF6, MED13L, MEMO1, METAP2, MGAM, MICAL2, MID1, MINK1, MKNK2, MLH1, MLPH, MPP7, MPRIP, MSANTD2, MSI2, MSRB3, MTHFD1L, MTHFD2L, MYC, MYH10, MYO10, MYO16, MYO1E, MYO3B, MYOCD, NBAS, NDST3, NEK4, NEK6, NFE2L2, NHEJ1, NLGN1, NME7, NPNT, NR4A1, NR6A1, NSG1, NSG2, NSMCE2, NT5C2, NTSR1, NUDCD1, NXN, NYAP1, OCLN, OLA1, ORAI2, OSBPL3, OXR1, P2RX1, PACSIN3, PADI3, PAK5, PALLD, PALM2AKAP2, PAPSS1, PARN, PAX6, PBX1, PCBD2, PCBP2, PCCA, PCDH7, PCDHA1, PCSK5, PCYT2, PDE1C, PDE4B, PDGFC, PDIA5, PDS5A, PDZD2, PGCKA1, PHLDB2, PHRF1, PID1, PIERCE1, PIK3CB, PISD, PKHD1L1, PKIB, PKN2, PLA2R1, PLAT, PLD1, PMEPA1, PMF1-BGLAP, POU2AF1, POU2F2, PPARD, PPARG, PPFIBP1, PRDM6, PRKAA2, PRKACB, PRKCA, PRKCE, PRKG1, PRKN, PRTG, PSD3, PSENEN, PSMA8, PSME2, PSMG2, PTBP1, PTPRA, PTPRG, PTPRN2, PXN, RAB20, RAB31, RABGAP1L, RAD51B, RALGAPA2, RANBP9, RAPGEF4, RARS1, RASA3, RASGEF1A, RBM15, RCAN1, RDX, RGPD2, RHBDD1, RIMS2, RIPOR3, RNF130, RNF19A, RNF43, RPAP2, RPH3AL, RPS6KC1, RPTOR, RTTN, RUNX1, RUNX2, SAMD12, SAMD13, SAMD14, SC5D, SCN1A, SECTM1, SENP5, SERINC5, SESTD1, SGMS1, SGMS2, SH3KBP1, SH3RF1, SH3RF2, SH3RF3, SHB, SHROOM2, SIK2, SIPA1L2, SIRT7, SLAMF8, SLC17A2, SLC18A2, SLC1A1, SLC20A2, SLC22A11, SLC22A23, SLC24A4, SLC26A3, SLC35F3, SLC35F4, SLC37A1, SLC39A11, SLC39A14, SLC5A5, SLC7A13, SLCO5A1, SLX4IP, SMARCC1, SMN1, SORBS2, SORCS3, SORL1, SP5, SPATS2, SPATS2L, SPECC1L, SPON1, SPTAN1, SPTBN1, SPTLC1, SRGAP2B, SRP54, SRSF1, SSH1, STAB2, STARD13, STAT6, STEAP4, STK39, STN1, STPG1, STX3, SULF1, SYNE1, SYT1, SYTL3, TACC2, TAFA2, TANGO6, TBCD, TEAD1, TGFB2, TGFBR2, THADA, TJP1, TMC2, TMEM200A, TMEM248, TMEM8B, TMOD3, TNFRSF1B, TNIK, TNRC18, TPGS1, TPK1, TPO, TRERF1, TRIB1, TRIO, TRPM8, TSC22D1, TSHZ1, TTC34, TTC9, TTLL8, TYK2, UBAC2, UBE2H, UBE2J1, UBE4B, UNC45B, UNC5B, USO1, USP46, USP47, USP50, VEPH1, VEZT, VGLL4, VPS28, VPS37C, VTA1, VTI1A, WDR62, WDR74, WWC2, XPO1, YWHAB, ZBP1, ZBTB46, ZFTRAF1, ZNF143, ZNF236, ZNF365, ZNF655, ZNRF1

Column: oncotarget-07-47145-s006.xls-AllGO2Gene-QueryID; oncotarget-07-47145-s006.xls-AllGO2Gene-Symbol; oncotarget-07-47145-s006.xls-AllGene2GO-QueryID; oncotarget-07-47145-s006.xls-AllGene2GO-QuerySymbol
Caption: signaling pathway, cell cycle arrest, and regulation of extracellular matrix organization (Figure 4F and **Supplementary Table S5**)
Genes (517): ABCA4, ABCC6, ABHD2, ABLIM1, ABR, ABTB3, ACER3, ACOXL, ACSL5, ADAMTSL2, ADARB1, ADARB2, ADCY5, ADGRA2, ADPRS, AFF3, AGAP1, AGFG1, AHCYL2, AKAP13, AKAP6, AKR1D1, ALK, AMOTL1, AMOTL2, ANAPC7, ANKRD11, ANKRD17, ANKRD30A, ANO1, ANO10, ANXA2, AP2A2, AP3B1, AP4S1, ARAP2, ARHGAP45, ARHGEF3, ARHGEF4, ARSG, ASAP1, ASAP2, ASB2, ASCC1, ASIC4, ASPH, ASTN2, ATF7IP2, ATOH8, ATOX1, ATP10B, ATP11A, ATP1B1, ATP9A, ATP9B, ATRNL1, ATXN1, AXIN1, B4GALT7, BACH2, BANK1, BCAR3, BCAS3, BCL2L1, BCOR, BMAL1, BMERB1, BMP1, BSN, BTBD17, BTBD9, BTRC, BUB1B, C10orf90, C5orf46, C8orf44-SGK3, CACNA1A, CACNG8, CACUL1, CAMK2D, CAMKMT, CAMSAP1, CAMTA1, CAPN2, CAPN8, CAPRIN1, CARMIL1, CBFA2T2, CCNC, CDK6, CELF2, CEMIP, CENPT, CEP112, CFAP221, CHAC1, CHRDL2, CLDN2, CLNK, CLPB, CLSTN2, CMTM6, CMTM7, CNR2, CNTN5, CNTNAP2, COLEC12, COPS4, CORO1C, COX10, CPLX2, CPNE5, CRB1, CRISPLD2, CRYL1, CS, CSMD1, CTSB, CUX1, CUX2, CYB5R4, CYB5R5, CYP24A1, CYP39A1, DAPK2, DCAF4, DDR2, DDX10, DDX31, DEK, DENND2A, DENND2B, DGKB, DHCR24, DHFR, DIP2B, DIP2C, DKK2, DLG2, DLGAP1, DNAH14, DNAI4, DNM3, DNMBP, DOCK10, DOCK4, DOCK9, DPY19L1, DPYSL5, DROSHA, DSG4, DST, DTD1, DTL, DZIP1, ECE1, ECH1, EDAR, EEPD1, EHMT1, ELF5, ELMO1, ENAH, ENC1, ENPEP, EPS8, ERC1, ERGIC1, ERN2, ETV1, EVA1A, EXPH5, FAM13A, FGD6, FGGY, FKBP5, FLNB, FLOT1, FN1, FNBP1, FOXK1, FRAS1, FRMD4B, FRMD5, FTO, GAB2, GABPB1, GALNT16, GALNT7, GALNTL6, GARNL3, GAS7, GIGYF2, GLDC, GLG1, GLIS3, GMDS, GNAQ, GNG7, GNPAT, GOLGA4, GP9, GRB14, GRHL3, GRIA4, GRIK3, GRIN2B, GRM7, GSTCD, GTF3C4, GULP1, HABP4, HBA2, HBG2, HCN1, HECA, HFM1, HIVEP3, HK3, HMCN1, HMG20A, HMX1, HOMER1, HOXA10, HOXA3, HPS1, HSDL2, IFNAR1, IGF2BP3, IGF2R, IL36R, IMMP2L, INO80C, INPP4B, IPO8, IRAG1, IREB2, IRS1, ITGB1, ITPR1, ITPR2, JAZF1, JPT1, KALRN, KCNMA1, KDM3A, KIF21A, KIFC3, KIRREL1, KIRREL3, KLK6, KREMEN1, LAMA2, LDLR, LEMD2, LEMD3, LGR5, LIPH, LONRF2, LPAR3, LRMDA, LRP1B, LYST, MACF1, MAGI1, MAGI3, MALL, MAML2, MAN1A1, MAP2K4, MAP2K5, MAP7, MAPKAP1, MBNL1, MBNL2, MCC, MCCC2, MCL1, MCPH1, MCTP1, MEAF6, MED13L, METAP2, MGAM, MICAL2, MID1, MINK1, MKNK2, MLH1, MLPH, MPP7, MSI2, MSRB3, MTHFD1L, MTHFD2L, MYC, MYH10, MYO10, MYO16, MYO1E, MYO3B, MYOCD, NBAS, NDST3, NEK4, NEK6, NFE2L2, NHEJ1, NLGN1, NME7, NPNT, NR4A1, NR6A1, NSG1, NSG2, NSMCE2, NT5C2, NTSR1, NUDCD1, NXN, NYAP1, OCLN, OLA1, OSBPL3, OXR1, P2RX1, PACSIN3, PADI3, PAK5, PALLD, PALM2AKAP2, PAPSS1, PARN, PAX6, PBX1, PCBD2, PCBP2, PCCA, PCDH7, PCDHA1, PCSK5, PCYT2, PDE1C, PDE4B, PDGFC, PDIA5, PDS5A, PDZD2, PHRF1, PID1, PIK3CB, PISD, PKHD1L1, PKIB, PKN2, PLA2R1, PLAT, PLD1, PMEPA1, PMF1-BGLAP, POU2AF1, POU2F2, PPARD, PPARG, PPFIBP1, PRDM6, PRKAA2, PRKACB, PRKCA, PRKCE, PRKG1, PRKN, PRTG, PSD3, PSENEN, PSMA8, PSME2, PSMG2, PTBP1, PTPRA, PTPRG, PTPRN2, PXN, RAB20, RAB31, RABGAP1L, RAD51B, RALGAPA2, RANBP9, RAPGEF4, RARS1, RASA3, RASGEF1A, RBM15, RCAN1, RDX, RGPD2, RHBDD1, RIMS2, RNF130, RNF19A, RNF43, RPAP2, RPH3AL, RPS6KC1, RPTOR, RTTN, RUNX1, RUNX2, SC5D, SCN1A, SECTM1, SENP5, SERINC5, SGMS1, SGMS2, SH3KBP1, SH3RF1, SH3RF2, SHB, SHROOM2, SIK2, SIPA1L2, SIRT7, SLAMF8, SLC17A2, SLC18A2, SLC1A1, SLC20A2, SLC22A11, SLC22A23, SLC24A4, SLC26A3, SLC35F3, SLC35F4, SLC37A1, SLC39A11, SLC39A14, SLC5A5, SLC7A13, SLCO5A1, SMARCC1, SORBS2, SORCS3, SORL1, SP5, SPECC1L, SPON1, SPTAN1, SPTBN1, SPTLC1, SRGAP2B, SRP54, SRSF1, SSH1, STAB2, STARD13, STAT6, STEAP4, STK39, STN1, STPG1, STX3, SULF1, SYNE1, SYT1, SYTL3, TACC2, TBCD, TEAD1, TGFB2, TGFBR2, TJP1, TMC2, TMEM8B, TMOD3, TNFRSF1B, TNIK, TNRC18, TPGS1, TPK1, TPO, TRERF1, TRIB1, TRIO, TRPM8, TSC22D1, TSHZ1, TTLL8, TYK2, UBAC2, UBE2H, UBE2J1, UBE4B, UNC45B, UNC5B, USO1, USP46, USP47, USP50, VEZT, VGLL4, VPS28, VPS37C, VTA1, VTI1A, WDR62, WDR74, WWC2, XPO1, YWHAB, ZBP1, ZBTB46, ZNF143, ZNF236, ZNF655, ZNRF1
